Source: Rummagene, which extracts columns of genes from supplementary tables. Genes are given as human symbols even where the study used another organism, and not in the table's order.

Genes (1631): AAGAB ABCA1 ABCB6 ABCC3 ABCC5 ABCE1 ABHD14B ABHD4 ABHD5 ACACA ACACB ACAD8 ACAT2 ACKR3 ACO2 ACOT13 ACP1 ACP6 ACSL3 ACTA2 ACTC1 ACYP1 ACYP2 ADAM15 ADAM19 ADAMTS6 ADGRG1 ADM ADM2 ADORA2B AEN AGMAT AGO1 AGPS AHNAK AHNAK2 AHSA1 AIF1L AIFM2 AIRIM AK2 AK3 AKIP1 AKIRIN2 AKR1B1 AKR1C2 AKR1C3 AKR1C4 ALAD ALDH18A1 ALDH1A3 ALDH3A1 ALDH3B1 ALDH7A1 ALDH9A1 ALDOC ALG13 ALG6 ALKBH6 ALS2 ANAPC1 ANG ANGPTL4 ANKFY1 ANKLE2 ANKRD37 ANPEP ANTXR1 ANTXR2 ANXA10 ANXA2 AOPEP AP3M1 AP3S2 APCDD1L APEH APH1A APPBP2 APRT APTX ARB2A ARHGAP17 ARHGAP19 ARHGAP33 ARHGDIB ARHGEF18 ARID3A ARID5B ARIH2 ARL1 ARL16 ARL2BP ARL5A ARL6IP4 ARL6IP6 ARMCX6 ARMH3 ASAP1 ASAP3 ASB1 ASB9 ASCC2 ASF1A ASIC1 ASL ASMTL ASNS ASPHD1 ASS1 ATF3 ATF4 ATF5 ATF6 ATP13A1 ATP1B1 ATP5F1D ATP5MC3 ATP5ME ATP5MJ ATP6V0E1 ATP6V0E2 ATP6V1A ATP7A ATP9A ATPAF1 ATPSCKMT ATXN3 AUNIP B3GALNT1 B3GALT6 B4GALNT1 B4GALT1 B9D1 BATF3 BAX BBS4 BBX BCAS4 BCCIP BCLAF1 BHLHE40 BICD2 BID BIRC3 BIRC5 BLCAP BLOC1S1 BLOC1S2 BMAL1 BMERB1 BMP2 BMP6 BNIP3 BNIP3L BOP1 BPGM BPNT1 BRF2 BRI3BP BRK1 BRWD1 BSCL2 BTF3 BTG2 BTN2A1 C14orf93 C1QTNF6 C1S C1orf52 C3orf52 C6orf47 C6orf62 CA12 CA2 CA9 CAB39L CABYR CACNB3 CAD CADM1 CALML4 CAMKK2 CAMKV CAPN2 CAPRIN1 CAPRIN2 CAPZA2 CARM1 CASP1 CASP4 CASP7 CASP9 CASZ1 CAT CAV2 CBFB CBX1 CC2D2A CCDC167 CCDC3 CCDC32 CCDC90B CCL2 CCL5 CCN1 CCN2 CCN5 CCNB1 CCNB1IP1 CCND1 CCND3 CCNDBP1 CCNE1 CCNE2 CCNO CCT4 CCT5 CD163L1 CD24 CD44 CD47 CD59 CD68 CD70 CD83 CD99L2 CDC23 CDC25A CDC25C CDC42EP4 CDC45 CDCA3 CDCA5 CDCA7 CDCA8 CDK10 CDK12 CDK20 CDK2AP2 CDKN1A CDKN1C CDKN2AIP CDKN2B CDRT4 CEBPB CEBPG CEMIP2 CENATAC CENPA CENPF CENPP CENPV CERS6 CERT1 CES2 CFAP119 CGGBP1 CGNL1 CHAMP1 CHCHD10 CHCHD6 CHN1 CHRAC1 CHRNA5 CHST3 CHSY3 CITED4 CLDN1 CLDN15 CLK1 CLMP CLN5 CLNS1A CLPP CLPTM1L CMAS CMTM4 CMTM7 CMTM8 CNBP CNN2 CNNM1 CNOT6 CNPY3 CNRIP1 CNTNAP1 COBL COBLL1 COL12A1 COL1A1 COL4A5 COL4A6 COL7A1 COL8A1 COMMD7 COQ10A COQ3 COX20 COX7A2L CPA4 CPS1 CRIM1 CRIP1 CRIP2 CRISPLD2 CRK CRTC3 CRYBB2 CSDC2 CSDE1 CSE1L CSNK1G3 CSNK2A1 CSNK2A2 CSRNP1 CSRP1 CSRP2 CSTF3 CT83 CTPS1 CTPS2 CTSC CTSL CUEDC2 CUTC CXADR CXCL1 CXCL8 CXCR4 CYB5R1 CYBRD1 CYCS CYFIP2 CYP1B1 CYP2R1 CYP2S1 CYREN CYSRT1 D2HGDH DAB2 DAP DAZAP2 DBN1 DCAF12 DCAF6 DCAF7 DCBLD2 DCP2 DCTN5 DCUN1D2 DDAH1 DDHD2 DDI2 DDIT3 DDIT4 DDOST DDX10 DDX19A DDX21 DDX39A DDX3X DDX46 DDX54 DEDD2 DENND5A DENR DGAT1 DGKA DHCR24 DHDDS DHRS1 DIABLO DKK1 DKK3 DLX1 DMAC1 DMAC2 DMBT1 DMC1 DNAJB12 DNAJB2 DNAJB6 DNAJB9 DNAJC12 DNAJC21 DNAJC25 DNAJC5 DNAL4 DNASE2 DNMT1 DNPH1 DOCK10 DOCK11 DOCK6 DOLPP1 DPCD DPH3 DPM3 DPP3 DRG2 DSCC1 DSE DUS1L DUSP1 DUSP10 DUSP12 DUSP2 DUSP3 DUSP5 DUT DYNC1H1 DYNC2I2 E2F2 E2F7 ECHDC2 ECHDC3 ECHS1 ECPAS EDEM1 EDEM2 EDN2 EDNRA EEF1A1 EEF1AKMT3 EEF1B2 EFEMP1 EFHD2 EFR3A EGFR EGLN1 EHD1 EIF1 EIF2AK1 EIF2S2 EIF4A2 EIF5 ELAPOR1 ELAPOR2 ELOB ELOVL5 ELOVL6 ELP2 ELP5 ELP6 EMC9 EML4 EMP1 ENKD1 ENO2 ENO3 ENTREP3 EPAS1 EPDR1 EPHB2 EPHB4 EPM2AIP1 EPOR ERBB2 ERCC1 ERLIN1 ERMP1 ERRFI1 ETS1 ETS2 ETV5 EVA1A EVA1C EXOSC2 EXOSC6 F3 FAAP100 FABP5 FADS1 FAM107B FAM117B FAM120A FAM120AOS FAM13B FAM171A1 FAM219A FAM219B FAM241B FAM24B FAM3C FAM43A FAM89A FASN FASTKD4 FBLN1 FBN2 FBXL13 FBXL2 FBXL6 FBXO22 FBXO32 FBXO4 FBXW10B FCMR FDFT1 FECH FERRY3 FHL3 FHOD3 FKRP FLII FLNB FLNC FOLR1 FOS FOSL1 FOXA1 FOXC1 FOXF1 FOXQ1 FRMD8 FSAF1 FST FSTL1 FTH1 FUBP1 FYCO1 G3BP2 GABARAPL1 GABRE GADD45A GADD45B GAGE12C GAGE12G GAGE12I GAGE4 GAGE5 GAGE6 GALE GALNT11 GAMT GAS1 GAS6 GBE1 GBP2 GCHFR GCLM GCSH GDF15 GDI1 GEMIN5 GFM1 GFPT1 GFPT2 GK GLA GLG1 GLIPR1 GLIPR2 GLRX GLRX5 GLYCTK GMEB2 GNB1L GNB5 GNG4 GNPDA1 GOLGA3 GOLGA8B GON7 GPC4 GPD1L GPN2 GPNMB GPR183 GPRIN1 GPT2 GPX3 GPX8 GRAMD1B GRAMD4 GREM1 GREM2 GRPEL2 GRSF1 GSDMD GSK3B GSN GSTM3 GSTO2 GSTT2 GTF2IRD2B GTSE1 GXYLT1 H1-2 H2AC18 H2AC19 H2AC20 H2AC25 H2AC6 H2AJ H2AX H2BC12 H2BC21 H2BC5 H3-3B H4C14 HACL1 HAUS8 HBEGF HCCS HCFC1R1 HDDC2 HDDC3 HDHD2 HEATR3 HEBP1 HECTD3 HEG1 HELZ2 HEMK2 HERC1 HERC5 HERPUD1 HES4 HILPDA HINFP HLA-E HMGB2 HMGCR HMOX1 HNMT HNRNPA0 HNRNPA1 HNRNPC HNRNPH1 HNRNPU HOXA13 HOXC6 HPDL HPS5 HSBP1 HSD17B8 HSF2 HSF2BP HSPA12A HSPA14 HSPA1B HSPA4 HSPA5 HSPB8 HSPBAP1 HSPH1 HTATIP2 HTRA1 HYAL1 HYI HYOU1 IARS1 ICAM2 ID1 ID2 IDH1 IDH2 IDH3G IDNK IDS IER3 IFI30 IFI35 IFI44 IFI44L IFIT1 IFIT2 IFIT3 IFNGR2 IFRD1 IFT25 IGFBP3 IGFBP5 IGFBP6 IKBKB IKBKG IL11 IL11RA IL24 IL27RA IL32 IL6 IL7R ILF3 IMPA2 INA INHBE INIP INO80 INPPL1 INSIG1 INTS1 IPO4 IPO5 IQCK IQGAP2 IRAK2 IRF1 IRS2 ISCA1 ISG15 ISG20 ITGA2 ITGA5 ITGAE ITGB2 ITPRID2 ITPRIP JADE1 JPT1 JUN JUP KANK4 KANSL3 KAT6A KATNAL1 KATNB1 KCNG1 KCNK2 KCNK3 KCNMB3 KCTD12 KCTD5 KDM5B KIAA1191 KIF20B KIF7 KIFAP3 KIFC2 KLF2 KLF6 KLF9 KLHDC8B KLHL12 KLHL35 KLRG1 KPNA4 KRT17 KRT8 KRT80 KRT81 KRT86 KYNU L3HYPDH LACTB2 LAMB3 LAMC3 LAMP1 LAMP3 LARP4B LARP6 LARS2 LBH LBR LCLAT1 LDLR LEMD3 LEPROT LEPROTL1 LETMD1 LGALS1 LGTN LHX2 LIMA1 LITAF LOX LOXL4 LPCAT3 LPIN1 LPL LPP LRP5 LRP8 LRPPRC LRRC20 LRRC28 LRRC8C LSM14A LTBR LTO1 LUM LY6E LYRM7 LYSMD2 MACF1 MACROD1 MACROH2A1 MAFB MAFF MALL MAMDC2 MAN1B1 MANBAL MAP1B MAP2K5 MAP3K14 MAP3K20 MAP3K8 MAPK1 MAPK13 MAPK6 MAPK9 MAPKAP1 MARCKSL1 MARS2 MAST4 MAT2B MBP MCFD2 MCL1 MCM2 MCM3 MCM4 MCM5 MCOLN2 MCRIP1 MCTP1 MCUR1 ME2 ME3 MEAF6 MECR MED10 MED12 MED14 MED24 MED28 MED4 MEGF6 METRNL MFSD6 MGAT1 MINDY3 MLEC MLLT11 MMACHC MND1 MOCOS MOGS MPPE1 MR1 MRPL11 MRPL21 MRPL35 MRPL49 MRPL52 MRPS21 MSANTD3 MSH6 MSI2 MSRB2 MSRB3 MT1A MT1E MT1F MT1X MT2A MTAP MTARC1 MTHFD1L MTHFD2 MTMR11 MTPN MTX2 MUC13 MUC16 MVP MX1 MYBBP1A MYL9 MYOF MZF1 N4BP2L2 NABP1 NACC2 NAGLU NAMPT NANOS3 NAPB NAPRT NASP NAT10 NAT14 NAT9 NAXD NBPF10 NBPF14 NBPF20 NCDN NCEH1 NCR3LG1 NCS1 NCSTN NDFIP2 NDRG1 NDRG4 NDUFAF2 NDUFS7 NECAP1 NEDD4 NEK7 NEMP1 NEU1 NEU4 NFKBIB NFKBIZ NGRN NIBAN1 NICN1 NINJ2 NIPBL NIPSNAP1 NISCH NKD2 NKX3-2 NLE1 NMB NME1-NME2 NNT NOL3 NOTCH2 NPAS2 NPC1 NPHP4 NPM3 NPR3 NPTX1 NQO1 NRDE2 NREP NRG4 NRIP3 NT5C NT5C2 NT5E NTN4 NUAK1 NUDT6 NUP133 NUP210 NUP50 NUPR1 NYNRIN OAF OARD1 OASL OAT OCEL1 OCIAD2 OGDH OLFM1 OLFML2A ONECUT2 OPA1 ORMDL3 OSBP2 OSBPL10 OSGEP OSGIN1 OSTF1 OXCT2 P2RX5 P3H3 P4HTM PABPC4L PABPN1 PAFAH2 PALLD PALMD PANK2 PAPSS2 PAQR4 PAQR7 PARP16 PARP6 PAWR PAXX PBX3 PC PCBD1 PCBP2 PCDH7 PCED1B PCK2 PCSK9 PDCD6IP PDE1A PDE2A PDGFRB PDGFRL PDHX PDIA5 PDRG1 PDSS2 PDXK PEA15 PELI2 PELO PEX19 PEX5 PEX7 PFAS PFKFB4 PGAP3 PGBD1 PHB1 PHETA2 PHF1 PHF21A PHGDH PHLDA1 PHLDA3 PHPT1 PICALM PIGB PIGF PIGY PINK1 PINX1 PIR PKMYT1 PLAAT1 PLAC8 PLAGL2 PLCD3 PLD6 PLIN2 PLOD2 PLPPR2 PLTP PLXNA1 PMEPA1 PMM1 PMM2 PMP22 PNKD PNKP PNMA2 PNRC2 POC1A PODXL PODXL2 POFUT1 POFUT2 POGLUT3 POLD1 POLD2 POLD4 POLR1D POLR1E POLR3H POMT1 POP1 PPFIA1 PPFIA4 PPIC PPM1F PPP1R15A PPP1R2 PPP1R3C PPP2CA PPP2R2A PPP2R2B PPP2R2D PPP2R5B PPP3CB PRAG1 PRDM4 PRELID3A PRKAB1 PRKAB2 PRKAG2 PRKAR1B PRKCD PRKRIP1 PRMT2IP PRMT6 PRNP PROSER1 PRR3 PRR4 PRRG1 PRRX2 PRSS23 PSAT1 PSG4 PSMA2 PSMA7 PSMB8 PSMC2 PSMC3IP PSMC4 PSMC5 PSMD12 PSMD8 PSME3 PSMG4 PSPH PSRC1 PTBP3 PTDSS2 PTEN PTGES PTGR1 PTGR3 PTGS2 PTK2 PTP4A2 PTPRM PTRH1 PUDP PURB PXDN PXMP2 PXYLP1 PYROXD2 QPRT RAB11A RAB11FIP3 RAB11FIP5 RAB22A RAB26 RAB31 RAB38 RAB4A RABGGTB RAD21 RAD51C RALA RALB RALGAPB RALGDS RAN RANGAP1 RAP1GAP2 RAP2A RARS2 RASSF1 RBBP9 RBM15B RBM17 RBM18 RBM41 RBSN RCC2 RCCD1 RCE1 RDH10 REEP5 REPS2 REXO4 RGCC RGL1 RGS20 RHBDD2 RHBDD3 RHBDF2 RHPN2 RILPL1 RIOK3 RIT1 RND3 RNF11 RNF145 RNF150 RNF182 RNF213 RNF217 RNF26 RNF31 RNF44 ROR2 RP2 RPL13 RPL13A RPL15 RPL22 RPL26 RPL28 RPL32 RPL34 RPL36A RPL37 RPLP0 RPP40 RPS23 RPS24 RPS27L RPS29 RPS6KA2 RPS6KC1 RPS7 RPS8 RPUSD2 RPUSD4 RRAGB RSPO3 RSRC2 RTL8A RUVBL1 RWDD1 RYK S100A2 SAE1 SAMD11 SAMD9 SASH1 SAT1 SC5D SCAND1 SCARA3 SCCPDH SCML1 SCPEP1 SDC4 SDCBP SDHAF1 SDHC SDSL SEC14L1 SEC61A1 SECISBP2L SEH1L SELENOW SEMA4D SENP2 SERBP1 SERF2 SERPINB1 SERPINE1 SESN1 SETMAR SF3A1 SGTA SH2B3 SH3BP5L SH3GL2 SHFL SHISA2 SHROOM3 SIDT2 SIGMAR1 SIPA1L2 SIRPA SKP1 SKP2 SLAIN1 SLC11A2 SLC15A4 SLC16A5 SLC16A6 SLC16A9 SLC18B1 SLC1A1 SLC1A3 SLC22A5 SLC25A14 SLC25A20 SLC25A24 SLC25A38 SLC25A39 SLC27A5 SLC29A1 SLC2A1 SLC2A3 SLC30A1 SLC30A5 SLC30A7 SLC33A2 SLC35A1 SLC35A2 SLC35A4 SLC35B4 SLC35C1 SLC35F2 SLC37A4 SLC38A9 SLC39A11 SLC3A2 SLC43A2 SLC44A1 SLC44A2 SLC45A3 SLC47A1 SLC48A1 SLC50A1 SLC66A2 SLC6A15 SLC71A1 SLC7A11 SLC7A2 SLC8B1 SLC9A6 SLC9D1 SLCO2A1 SLITRK4 SMARCA4 SMARCC2 SMC2 SMCO4 SMG1 SMG5 SMG7 SMG9 SMIM14 SMOC1 SMOX SMS SMUG1 SMYD2 SNAI2 SNCA SNRNP200 SNRPA1 SNRPD3 SNUPN SNX11 SNX17 SOD2 SON SORBS2 SORT1 SOWAHC SOX7 SOX9 SPAG7 SPAG9 SPATA20 SPC24 SPECC1L SPIN3 SPINK13 SPINK4 SPOCD1 SPPL2A SPTLC1 SREBF1 SRF SRGN SRI SRPRA SRSF1 SRSF6 SRXN1 SSB SSTR2 ST3GAL1 ST6GALNAC6 STAG1 STAMBPL1 STARD3 STARD8 STAT1 STAT5A STAT5B STC2 STEAP1 STK32B STK38 STK40 STN1 STRA6 STX16 STX1A STX2 STXBP1 STYXL1 SUCLG2 SUMF2 SUPT16H SUPT4H1 SURF4 SUSD1 SWI5 SYS1 SYT11 SYT15 SYT7 SYVN1 TACC1 TAF15 TAGLN TANGO2 TAX1BP1 TAX1BP3 TBC1D14 TBC1D16 TBC1D2 TBC1D2B TBCE TBL1X TCF3 TCFL5 TCIM TCP11L1 TDG TEF TENT5A TEX2 TFAM TFAP2A TFDP1 TFPI TGFB1I1 TGFBRAP1 TGIF1 THBS1 THBS3 THEM6 THOC6 TIA1 TICAM1 TICAM2 TIGAR TIMCC TIMP4 TINF2 TLE1 TLN1 TM2D2 TM4SF1 TM9SF1 TM9SF4 TMBIM1 TMBIM4 TMBIM6 TMCO1 TMED10 TMED4 TMEM106C TMEM115 TMEM120A TMEM141 TMEM158 TMEM165 TMEM167A TMEM175 TMEM177 TMEM181 TMEM183A TMEM187 TMEM203 TMEM205 TMEM222 TMEM230 TMEM250 TMEM268 TMEM41B TMEM50B TMEM69 TMEM79 TMEM87A TMEM8B TMEM9 TMEM9B TMT1B TNFAIP6 TNFRSF10A TNFRSF10B TNFRSF11B TNFRSF12A TNFRSF19 TNFRSF21 TNFRSF8 TNFSF9 TNIP1 TNS3 TOGARAM2 TOM1 TOMM40 TOMM40L TP53BP2 TP53I3 TP53INP1 TPD52L2 TPM1 TPM2 TPST1 TPT1 TRAF2 TRAK2 TRAP1 TRAPPC6A TRIM37 TRIM39 TRIM61 TRIR TRMT5 TRMT61A TRMU TROAP TRPC1 TRPT1 TSC22D3 TSEN2 TSHZ1 TSPAN31 TSPAN8 TSPAN9 TSR2 TTC17 TTC23 TTC38 TTC39C TTL TUB TUBA4A TUBB3 TUBB6 TUBG2 TUSC3 TWIST1 TXNIP TXNL4B TXNRD1 TXNRD2 TYMS TYW2 U2AF1L4 UBA52 UBAP2L UBE2F UBE2I UBE2J1 UBE2L6 UBE2N UBE2Q1 UBE3C UBP1 UBQLN1 UBR3 UCN2 UFM1 UGT8 UIMC1 ULBP1 ULK1 UNG UNKL UPF1 UPP1 UQCC1 UQCR10 UQCR11 URB2 URI1 UROS USP13 UST VAMP3 VARS1 VCPKMT VEGFC VHL VMA22 VMP1 VPS26A VPS4B VPS8 VWA5A VWA8 WAPL WASHC1 WDCP WDR13 WDR18 WDR33 WDR4 WDR54 WDR72 WDR73 WDR83 WFDC1 WHR1 WIPI1 WLS WSCD1 WWP2 XPOT XXYLT1 YARS2 YJU2B YOD1 YPEL5 YRDC YTHDC1 ZBTB20 ZBTB42 ZC3H12A ZC3H12C ZC3HAV1 ZCCHC24 ZCCHC3 ZDHHC14 ZDHHC4 ZDHHC6 ZFAND1 ZFAND2A ZFP36 ZFP62 ZFYVE21 ZMAT3 ZNF17 ZNF174 ZNF213 ZNF22 ZNF234 ZNF263 ZNF274 ZNF280D ZNF282 ZNF362 ZNF45 ZNF512 ZNF524 ZNF544 ZNF556 ZNF580 ZNF586 ZNF629 ZNF695 ZNF706 ZNF789 ZNG1E ZNHIT6 ZP3 ZSCAN2 ZSCAN32 ZSWIM7 ZYX
Column: supp_gks1222_nar-01247-a-2012-File009.xlsx-1_5_Fold_Nature_scale-Table_S1_Transcripts_upregulated_or_downregulated_by_at_least_1_5-fold_upon_Upf1_SMG5_SMG7_or_PNRC2_downregulation
Caption: Supplementary Data

Genes (10): ALDH3B1 CDKN1A DMBT1 DNAJB2 GAPDH GDF15 GLRX MAPKAP1 OLFM1 UNKL
Column: supp_gks1222_nar-01247-a-2012-File009.xlsx-Table_S4-Table_S4_Oligonucleotides_used_in_quantitative_real-time_RT-PCR_or_RT-PCR
Caption: Supplementary Data

Paper: PMC3553988
